Gene lists read by software from the paper's tables and supplementary files (Rummagene). Names were converted to human gene symbols, whatever the organism studied; row order is not kept.

Genes (13): CCR7, CD14, CD19, CD33, CD7, CD8A, GYPA, IL3RA, ITGB3, KLRB1, NCAM1, PTPRC, THBD
Column: Table_1.xlsx-Tab_1_Extracellular_Antibodies-Antigen
Caption: of clinical and disease-relevant stimuli were developed in conjunction (5, 9, 13, 14) ( **Table S1**)  Mass cytometry antibodies. Antigen, clone, label, vendor and catalog number, and staining concentration of extracellular antibodies (tab 1) and intracellular antibodies (tab 2) used for mass cytometry staining. *At time of rehydration, surface cocktail was supplemented with 8.64 µl of CD4 #201 (OKT4) per 12 LyoSpheres to increase signal  Click here for additional data file

Paper: PMC8995898
